Paper: PMC6298727 (part 1 of 2)
Gene lists read by software from the paper's tables and supplementary files (Rummagene). Names were converted to human gene symbols, whatever the organism studied; row order is not kept.

Column: pone.0208755.s004.xlsx-Sheet1-gene_id
Caption: acetylation, nucleoplasm, RNA binding, mitochondria, transit peptide, mRNA splicing and DNA damage/repair (Fig 8) **S4 Table**  Expression levels of genes within MS-C, MS-N, MS-E and HC cohorts that correlate with expression levels of DND1, PET100, GPR160, LPAR6, and SERTAD3.Columns A-B: gene identification numbers and gene symbols, columns C-AB: expression levels of the indicated genes determined by RNA-seq in FPKM from the indicated cohorts: MS-C, n = 6, MS-N, n = 6, MS-E, n = 6, HC, n = 8. Columns AC-AJ: correlation coefficients of the indicated genes, rows, with DND1 (column AD), PET100 (column AE), GPR160 (column AF), LPAR6 (column AG), SERTAD3 (column AH) and the average correlation coefficient (column AJ). Average expression levels of the indicated genes are also shown (columns AJ-AN) as well as fold difference between MS cohorts and HC cohort, log2 (columns AO-AR) and P values, unpaired T test with Welch’s correction.(XLSX)  Click here for additional data file
Genes (1913): ABCB10, ABCB4, ABCD3, ABCE1, ABHD10, ABHD13, ABHD18, ABHD3, ABRACL, ABRAXAS1, ABT1, ACAA1, ACADM, ACBD3, ACBD5, ACP1, ACSL4, ACTL6A, ACTR10, ACTR1B, ACTR3, ACTR3B, ACTR6, ACYP2, ADAM17, ADD3, ADH5, ADO, ADPGK, ADPRM, ADSL, AEN, AGGF1, AGL, AGPAT5, AGPS, AIDA, AIMP1, AK2, AK6, AKAP10, AKAP11, AKAP17A, AKAP7, AKAP8, ALG11, ALG13, ALG5, ALG6, ALKBH2, AMN1, AMZ2, ANAPC10, ANAPC13, ANAPC16, ANGEL2, ANKIB1, ANKLE2, ANKMY2, ANKRD10, ANKRD12, ANKRD13C, ANKRD26, ANKRD37, ANKRD46, ANKRD49, ANKRD54, ANP32E, ANXA1, ANXA2R, AP1AR, AP1S1, AP1S2, AP3S1, AP5M1, APBB3, APH1A, APIP, APTX, ARAP2, ARGLU1, ARHGAP12, ARHGAP5, ARID4A, ARID4B, ARK2N, ARL1, ARL13B, ARL14EP, ARL4A, ARL4D, ARL5A, ARL5B, ARL6IP1, ARL6IP5, ARL6IP6, ARLN, ARMC1, ARMC10, ARMCX3, ARMCX5, ARMCX6, ARPC2, ARPC3, ARPC5L, ARV1, ASF1A, ASNSD1, ATAD1, ATAD2, ATAD2B, ATF1, ATF2, ATF4, ATG12, ATG3, ATG4A, ATG4C, ATG5, ATL2, ATP11C, ATP13A3, ATP2C1, ATP5F1C, ATP5IF1, ATP5MC3, ATP5PB, ATP6V1C1, ATP6V1D, ATP6V1E1, ATP6V1G1, ATP8A1, ATPAF1, ATR, ATRAID, ATRX, AUP1, AZI2, B3GNT2, B4GALT4, BAG2, BATF, BAZ1A, BBS10, BBS7, BBX, BCAP29, BCAS2, BCCIP, BCDIN3D, BCL7B, BDP1, BET1, BEX2, BEX4, BFAR, BIRC2, BIRC3, BKGD, BLOC1S2, BLOC1S4, BLOC1S5, BLOC1S6, BLZF1, BNIP1, BNIP3, BOD1, BORA, BORCS7, BPNT1, BPNT2, BRCC3, BRD9, BRIX1, BRMS1L, BST1, BTBD1, BTBD10, BTBD6, BTF3L4, BTG3, BTK, BTLA, BTN2A1, BUB3, BZW1, C11orf58, C12orf76, C15orf61, C18orf21, C18orf32, C19orf12, C1D, C1GALT1C1, C1QBP, C1orf174, C1orf50, C1orf52, C1orf54, C21orf91, C22orf39, C2CD5, C2orf69, C3orf18, C3orf38, C4orf33, C5orf15, C5orf24, C6orf120, C6orf62, C8orf76, C9orf40, C9orf72, C9orf85, CAAP1, CACYBP, CALM2, CALML4, CAMK2D, CAMLG, CAND1, CAPN7, CAPRIN2, CAPZA1, CAPZA2, CARNMT1, CASD1, CASP3, CASP8AP2, CBFB, CBR4, CBX3, CCDC107, CCDC117, CCDC126, CCDC25, CCDC32, CCDC43, CCDC50, CCDC51, CCDC59, CCDC66, CCDC77, CCDC82, CCDC88A, CCDC91, CCNC, CCNH, CCNL2, CCNT2, CCR2, CCT2, CCT3, CCT5, CCT6A, CCZ1, CCZ1B, CD164, CD28, CD47, CD48, CD58, CD69, CDADC1, CDC16, CDC27, CDC37, CDC37L1, CDC40, CDC5L, CDC73, CDCA4, CDK17, CDK20, CDK7, CDKN2AIP, CEBPG, CEBPZ, CENPC, CEP120, CEP162, CEP20, CEP290, CEP295, CEP57, CEP70, CEP85L, CEPT1, CERKL, CETN3, CFAP298, CGGBP1, CGRRF1, CHCHD1, CHCHD4, CHCHD7, CHD1, CHM, CHML, CHMP1B, CHMP3, CHMP5, CHORDC1, CHRNB1, CHTOP, CHUK, CHURC1, CIAO1, CIAO2A, CIAO2B, CIBAR1, CISD2, CKS1B, CLDND1, CLEC2D, CLEC4D, CLIC4, CLK1, CLK4, CLN5, CLNS1A, CLOCK, CMAS, CMC1, CMC2, CMC4, CMPK1, CMTR2, CNBP, CNIH1, CNIH4, CNOT7, CNOT8, CNPY2, COA1, COA3, COA4, COA5, COA7, COA8, COG3, COG5, COG6, COIL, COMMD10, COMMD2, COMMD3, COMMD5, COMMD8, COPB1, COPS2, COPS3, COPS4, COPS5, COPS8, COQ10B, COQ2, COQ5, COQ9, COX16, COX20, COX7A2L, COX7B, COXFA4, CRB3, CRBN, CREBL2, CREBZF, CREG1, CREM, CRIPT, CRK, CRLS1, CSE1L, CSNK1G3, CSTF3, CTDSPL2, CTSO, CTSS, CTU2, CUL2, CUL3, CUL5, CUTC, CWC15, CWC22, CWC27, CWF19L2, CYB561D2, CYB5R4, CYCS, CYLD, CYP20A1, CYP2U1, CYRIB, CYSLTR1, CZIB, DAPP1, DARS1, DAZAP1, DBI, DCAF13, DCAF4, DCK, DCP2, DCPH1, DCTN3, DCTN6, DCUN1D1, DCUN1D4, DCUN1D5, DDA1, DDIT3, DDRGK1, DDX1, DDX18, DDX21, DDX28, DDX39A, DDX39B, DDX5, DDX50, DDX55, DDX59, DECR1, DEK, DEMA1, DENND10, DENND4A, DENR, DERL2, DESI1, DESI2, DGKE, DHFR2, DHODH, DHX15, DHX29, DHX9, DIMT1, DIPK1A, DIS3, DLD, DMAC2L, DMTF1, DMXL2, DNAAF2, DNAJA1, DNAJA2, DNAJB11, DNAJB14, DNAJB4, DNAJB9, DNAJC10, DNAJC15, DNAJC19, DNAJC2, DNAJC24, DNAJC8, DNAJC9, DND1, DNM1L, DNTTIP2, DOCK11, DPH2, DPH3, DPH5, DPH7, DPM1, DPY30, DRAM1, DRAM2, DTD2, DTWD1, DUSP11, DUSP12, DUT, DVL1, DYNC1I2, DYNC2LI1, DYNLT3, E2F5, E2F6, EBAG9, EBNA1BP2, ECHDC1, ECT2, EDEM3, EDRF1, EEA1, EED, EEF1E1, EFR3A, EID1, EID2, EID3, EIF1AX, EIF2A, EIF2B3, EIF2S1, EIF2S2, EIF3M, EIF4A2, EIF4E, EIF4E2, EIF5, EIF5A, EIF5B, ELK4, ELMOD2, ELOC, ELP6, EMC2, EMC4, EMC6, EMC8, EMC9, EMG1, EML5, ENOPH1, ENSA, ENTR1, ENY2, EOLA1, EOLA2, ERBIN, ERCC8, ERGIC2, ERI2, ERLEC1, ERLIN2, ERMARD, ERO1B, ESCO1, ESF1, ETAA1, ETFA, ETFRF1, ETNK1, EVI2A, EXOC1, EXOC6, EXOSC1, EXOSC6, EXOSC8, FABP5, FAHD1, FAM111A, FAM114A2, FAM120C, FAM133B, FAM135A, FAM149B1, FAM156B, FAM199X, FAM204A, FAM216A, FAM220A, FAM32A, FAM3C, FAM76B, FAM89A, FAM91A1, FANCF, FANCL, FAR1, FARS2, FAS, FASTKD1, FASTKD2, FASTKD4, FBXL14, FBXL3, FBXO30, FBXO33, FBXO4, FBXO45, FBXO5, FBXO8, FCF1, FDX1, FEM1B, FERRY3, FGFR1OP2, FKBP3, FLACC1, FMR1, FNDC3A, FNTA, FOXN2, FPGT, FRA10AC1, FRG1, FSAF1, FUBP1, FUNDC1, FXR1, FYTTD1, GABPA, GABPB1, GADD45B, GALK2, GALNT1, GALNT11, GALNT3, GATC, GATD3, GEMIN2, GEMIN6, GET1, GET4, GFM2, GGCT, GGCX, GGPS1, GHITM, GIMAP1, GIMAP2, GIMAP7, GIN1, GKAP1, GLCE, GLO1, GLRX, GLRX2, GLRX3, GLS, GMFB, GMNN, GNAI3, GNL2, GNL3, GNPAT, GNPDA2, GNPTG, GOLGA4, GOLGA8B, GOLT1B, GON7, GOPC, GOSR2, GPALPP1, GPAM, GPATCH11, GPATCH2, GPATCH2L, GPATCH4, GPBP1, GPHRB, GPN1, GPN3, GPR18, GPR180, GPR65, GRPEL2, GSAP, GSKIP, GTF2B, GTF2E1, GTF2E2, GTF2F2, GTF2H5, GTF3A, GTF3C3, GTPBP10, GTPBP4, GTPBP8, GXYLT1, HACD3, HACD4, HACL1, HAPLN3, HAUS3, HAX1, HBP1, HBS1L, HCFC2, HDAC2, HDHD2, HDHD5, HDIP1, HELQ, HERC3, HERC4, HEXD, HHEX, HIBADH, HIGD1A, HIKESHI, HINT1, HINT3, HLTF, HMBOX1, HMGB1, HMGB2, HMGCS1, HMGN1, HMGN3, HNMT, HNRNPA2B1, HNRNPC, HNRNPDL, HNRNPH2, HOOK1, HOXB2, HS2ST1, HSBP1, HSP90AA1, HSP90B1, HSPA13, HSPA14, HSPA4, HSPA8, HSPD1, HSPE1, HSPH1, HTATIP2, HTATSF1, HUS1, HYCC1, IAH1, IBTK, ICE2, ICOS, IDH1, IDH3A, IDI1, IER3IP1, IFNGR1, IFT20, IFT25, IFT46, IFT57, IGFBP7, IGIP, IL15, IL6ST, ILKAP, IMP3, IMPA1, ING4, ING5, INIP, INPP4B, INPP5E, INSIG1, INTS12, INTS13, INTS6L, INTS8, IPO11, IQCB1, IQGAP2, IRAG2, IRF8, ISCA1, ISCA2, ISY1, ITGAE, ITGB1, ITGB3BP, ITPRID2, ITSN2, JKAMP, JMJD1C, JRKL, JTB, KAT2A, KAT2B, KBTBD6, KBTBD8, KIAA1143, KIF20B, KIF5B, KIN, KLF9, KLHDC2, KLHL17, KLHL7, KLHL8, KLHL9, KLRF1, KPNA5, KRABD4, KRCC1, KRR1, KRT10, KTI12, KTN1, KXD1, L3HYPDH, LACTB2, LAMTOR3, LAMTOR5, LANCL1, LAPTM4A, LARP4, LARP7, LCORL, LDHA, LEMD2, LEMD3, LGALS8, LIG4, LIN52, LIPT1, LLPH, LMO4, LPAR6, LRATD2, LRIF1, LRRC40, LRRK2, LSM1, LSM3, LSM4, LSM5, LSM6, LSM7, LSM8, LTAP1, LTN1, LTV1, LUC7L, LUC7L3, LYPLA1, LYPLAL1, LYRM2, LYRM4, LYSET, LYSMD3, M6PR, MAD2L1, MAD2L1BP, MAGEF1, MAGEH1, MAGT1, MAIP1, MAK16, MALT1, MAN2A1, MANEA, MAP3K7, MAP3K8, MAP4K3, MAP4K5, MAPK6, MAPKAPK5, MARCHF1, MARCHF6, MAT2A, MATR3, MAX, MBD2, MBIP, MBLAC2, MBNL1, MBTPS1, MCEE, MCRS1, MCTP1, MCUB, MDH1, ME2, MED10, MED21, MED28, MED30, MED31, MED4, MED7, MED8, MEMO1, METAP2, METTL14, METTL15, METTL18, METTL21A, METTL23, METTL25, METTL4, METTL5, METTL6, METTL9, MFF, MFN1, MFSD1, MFSD11, MGAT2, MGAT4A, MIB1, MICU2, MIER1, MIER3, MINDY3, MINPP1, MIOS, MIS12, MIS18A, MIS18BP1, MITD1, MIX23, MKKS, MKRN2, MLX, MMAA, MMADHC, MMUT, MNAT1, MOAP1, MOB1A, MOB1B, MOB4, MOCS2, MORC3, MORF4L2, MPC1, MPG, MPHOSPH10, MPLKIP, MRE11, MRFAP1, MRFAP1L1, MRGBP, MRM3, MRPL13, MRPL15, MRPL16, MRPL18, MRPL19, MRPL20, MRPL3, MRPL32, MRPL34, MRPL35, MRPL39, MRPL40, MRPL42, MRPL43, MRPL46, MRPL47, MRPL49, MRPL50, MRPL52, MRPL57, MRPS10, MRPS11, MRPS14, MRPS15, MRPS17, MRPS18B, MRPS22, MRPS23, MRPS25, MRPS26, MRPS31, MRPS35, MRPS5, MRPS7, MRRF, MRS2, MRTO4, MS4A1, MSANTD3, MSANTD4, MSH2, MSL3, MSMO1, MTCH1, MTERF1, MTERF3, MTERF4, MTF2, MTHFD2, MTHFD2L, MTIF3, MTM1, MTNAP1, MTRES1, MTREX, MTRF1L, MTX2, MUS81, MUTYH, MYDGF, MYNN, MZT1, N4BP2L1, N4BP2L2, NAA15, NAA20, NAB1, NAE1, NAP1L1, NAP1L4, NAP1L5, NAPG, NARS2, NASP, NAT1, NAT9, NBN, NCBP1, NCBP2, NCK1, NDFIP1, NDUFA10, NDUFA5, NDUFAB1, NDUFAF4, NDUFAF6, NDUFAF7, NDUFB1, NDUFB4, NDUFB5, NDUFV2, NEDD1, NEK1, NEK8, NEMF, NFE2L3, NFKBID, NFU1, NFYB, NGDN, NGLY1, NGRN, NIF3L1, NIFK, NIPSNAP2, NIPSNAP3A, NKAP, NKAPD1, NKIRAS1, NLRC5, NMD3, NOC3L, NOL11, NOL7, NOL8, NOP16, NOP58, NPM1, NR2C1, NRAS, NSL1, NSMCE2, NSMCE3, NSMCE4A, NSUN6, NUDCD1, NUDCD2, NUDT15, NUDT16, NUDT17, NUP35, NUP37, NUP42, NUP88, NUS1, NVL, NXT1, NXT2, OARD1, OBI1, OCIAD1, OFD1, OGFOD2, OLA1, OMA1, ORC3, ORC4, ORMDL1, OSTC, OTUD6B, OTULINL, OXCT1, OXNAD1, OXR1, OXSM, P3H1, P4HA1, PABIR2, PACC1, PAICS, PAIP1, PAIP2, PAK1IP1, PALB2, PALS1, PAPOLA, PARG, PAXBP1, PCF11, PCGF3, PCGF6, PCID2, PCMT1, PCNA, PCNP, PDCD10, PDCD2, PDCD5, PDCD6, PDCL, PDE6D, PDHB, PDHX, PDIK1L, PDP1, PDRG1, PEX1, PEX13, PEX2, PFDN1, PFDN2, PFDN6, PGBD2, PGBD4, PGK1, PGM2, PHB1, PHB2, PHF14, PHF20L1, PHF5A, PHF6, PHIP, PHTF2, PIBF1, PIGA, PIGF, PIGH, PIGK, PIGY, PIK3C3, PIN4, PKD2, PKN2, PLAG1, PLEKHF2, PLGRKT, PLPP1, PLPP5, PLRG1, PM20D2, PMAIP1, PMEPA1, PMPCB, PNISR, PNP, PNPLA8, PNRC2, POGLUT1, POLI, POLK, POLR1F, POLR2H, POLR2K, POLR2M, POLR3GL, POP5, PPA2, PPAN, PPAT, PPCS, PPHLN1, PPIE, PPIG, PPIL1, PPIL3, PPIL4, PPP1CC, PPP1R2, PPP1R21, PPP1R35, PPP1R8, PPP2CA, PPP4R2, PPP4R3A, PPWD1, PRDM15, PRDX3, PREB, PRELID3B, PRIM1, PRIMPOL, PRKAB2, PRKACB, PRKAG2, PRKCI, PRKRA, PRKRIP1, PRMT2, PRMT3, PRMT6, PRMT9, PRP4K, PRPF18, PRPF38B, PRPF39, PRPF40A, PRPS2, PSIP1, PSMA1, PSMA3, PSMA7, PSMB7, PSMC2, PSMC3IP, PSMC6, PSMD10, PSMD13, PSMD14, PSMD6, PSMD9, PSME4, PSMG3, PSMG4, PSPC1, PTAR1, PTBP2, PTCD3, PTER, PTGER2, PTGES3, PTMA, PTPMT1, PTPN2, PTPRC, PTS, PUS10, PUS7L, PWP1, PYM1, PYROXD1, QRSL1, QSOX2, RAB11A, RAB12, RAB18, RAB1A, RAB28, RAB3GAP2, RAB4A, RAB8B, RABEP1, RABGGTB, RABL3, RAD1, RAD50, RALA, RAMAC, RAN, RANBP1, RANBP6, RAP1A, RAP1B, RAP2C, RARS1, RARS2, RASA1, RASA2, RB1, RB1CC1, RBAK, RBBP6, RBIS, RBM26, RBM3, RBM34, RBM39, RBM41, RBM7, RBMX, RBMX2, RC3H2, RCAN1, RCBTB2, RCN2, RDH14, RECQL, REEP3, REEP5, RELCH, REPIN1, RESF1, RETREG1, REXO4, RFX5, RGS10, RGS18, RHOH, RHOT1, RIDA, RIF1, RIMKLB, RIOK2, RIOX2, RLIG1, RMP64, RNASEH2B, RNF113A, RNF114, RNF138, RNF139, RNF146, RNF170, RNF220, RNF7, RNFT1, RO60, ROCK2, RP9, RPA2, RPA3, RPAIN, RPAP3, RPE, RPF1, RPF2, RPL15, RPL22, RPP30, RPS24, RPUSD4, RRAGA, RRAGB, RRAS2, RSL24D1, RSRP1, RTCA, RTRAF, RUSF1, RWDD1, RWDD3, RWDD4, RYK, SACM1L, SACS, SAMSN1, SAP30L, SAR1B, SARAF, SASS6, SAXO6, SAYSD1, SBDS, SC5D, SCAPER, SCFD1, SCLT1, SCML1, SCO1, SCOC, SCP2, SCRN3, SCYL3, SDCCAG8, SDHAF3, SDHAF4, SDHB, SDHD, SEC11A, SEC22A, SEC61B, SEC62, SEH1L, SELENOK, SENP1, SENP6, SENP7, SEPHS2, SEPSECS, SEPTIN7, SERBP1, SERINC1, SETD3, SETD6, SETDB2, SETMAR, SF3B1, SF3B6, SFR1, SFT2D1, SFT2D3, SGMS1, SH2D1A, SHLD2, SHPRH, SIAE, SIKE1, SINHCAF, SKIC3, SKIC8, SKIL, SKP1, SLC18B1, SLC19A2, SLC25A12, SLC25A17, SLC25A26, SLC25A28, SLC25A32, SLC25A33, SLC25A36, SLC25A46, SLC30A6, SLC30A7, SLC30A9, SLC35A1, SLC35B2, SLC35B3, SLC38A2, SLC38A9, SLC39A10, SLC39A8, SLC50A1, SLC66A3, SLF1, SLFN5, SLIRP, SLK, SLMAP, SLTM, SLU7, SMARCA5, SMARCAD1, SMC2, SMC3, SMC5, SMC6, SMIM11, SMIM12, SMIM14, SMIM19, SMIM20, SMIM7, SMIM8, SMS, SMU1, SMUG1, SMYD2, SNAPC1, SNRNP27, SNRNP48, SNRPB2, SNRPE, SNRPG, SNUPN, SNX10, SNX13, SNX14, SNX16, SNX2, SNX25, SNX3, SNX4, SNX6, SOCS2, SOCS4, SOCS5, SPAG7, SPAST, SPIN3, SPOP, SPRN, SPRTN, SPRYD4, SPSB1, SPTSSA, SREK1, SREK1IP1, SRFBP1, SRP14, SRP19, SRP72, SRP9, SRSF10, SRSF11, SRSF2, SRSF3, SRSF6, SRSF7, SRSF9, SS18L2, SSB, SSBP1, ST3GAL6, STAG1, STAG2, STAM2, STAMBPL1, STAP1, STARD3NL, STK17B, STK25, STOML2, STRN3, STT3B, STX18, STX7, STXBP3, STYX, SUB1, SUCLA2, SUCLG1, SUCO, SUMO1, SUMO3, SUPT16H, SUPT3H, SUPT4H1, SUZ12, SWT1, TADA1, TAF11, TAF12, TAF13, TAF1C, TAF1D, TAF5, TAFAZZIN, TANK, TAPT1, TARBP1, TARBP2, TARS1, TASL, TASOR, TASP1, TATDN1, TATDN3, TAX1BP1, TBC1D15, TBC1D23, TBC1D4, TBCA, TBCB, TBCC, TBK1, TBPL1, TCAIM, TCEAL1, TCEAL8, TCEANC, TCF4, TCFL5, TDG, TEFM, TENT4B, TERF1, TES, TEX30, TFAM, TFB2M, TFRC, TGDS, THAP1, THAP11, THAP12, THAP2, THAP3, THAP9, THOC2, THOC7, TIA1, TIAL1, TIFA, TIGAR, TIGD1, TIMCC, TIMM10B, TIMM17A, TIMM21, TIMM23B, TIMM44, TIMM8A, TIMM8B, TIMMDC1, TIPRL, TLR10, TM2D1, TM2D3, TMA7, TMBIM4, TMCO1, TMED2, TMED5, TMED9, TMEM106B, TMEM126B, TMEM128, TMEM143, TMEM14A, TMEM14B, TMEM14C, TMEM156, TMEM161B, TMEM165, TMEM167A, TMEM168, TMEM18, TMEM183A, TMEM203, TMEM216, TMEM242, TMEM243, TMEM260, TMEM263, TMEM267, TMEM38B, TMEM39A, TMEM42, TMEM50A, TMEM65, TMEM68, TMEM70, TMEM9B, TMF1, TMPO, TMTC3, TMX1, TMX3, TNFAIP8, TNFRSF10D, TNFSF8, TNIP2, TOGARAM1, TOMM5, TOMM70, TOP2B, TOR1A, TP53RK, TPK1, TPRKB, TRA2B, TRAF3IP3, TRAF4, TRAM1, TRAPPC13, TRAPPC4, TRAPPC6B, TRAT1, TRIAP1, TRIB2, TRIM13, TRIM23, TRIM59, TRIP4, TRMT10A, TRMT10C, TRMT11, TRMT112, TRMT13, TRMT1L, TRMT6, TRNT1, TRUB1, TSEN15, TSLIG1, TSLIG2, TSNAX, TSPAN17, TSPAN3, TSPYL5, TTC13, TTC14, TTC32, TTC33, TTC39B, TTF1, TUBD1, TUBE1, TVP23B, TVP23C, TWF1, TXNDC11, TXNDC12, TXNDC15, TXNDC9, TXNL4A, TXNL4B, TYW3, TYW5, UBA2, UBA3, UBAC1, UBAC2, UBE2A, UBE2E1, UBE2N, UBE2Q2, UBE2T, UBE2V2, UBE2W, UBE3A, UBLCP1, UBP1, UBR5, UBXN4, UBXN8, UCHL5, UCK1, UFL1, UFM1, UGCG, UGDH, UGP2, UHMK1, UHRF2, UMPS, UNC50, UNC5CL, UPF2, UPF3A, UPF3B, UQCC4, UQCRB, UQCRC2, UQCRFS1, URI1, USO1, USP1, USP15, USP16, USP33, USP35, USP37, USP44, USP47, USP6NL, USP8, USPL1, UTP14C, UTP18, UTP6, VAMP4, VAMP7, VBP1, VCPIP1, VDAC3, VEZT, VMA22, VPS13A, VPS13C, VPS16, VPS25, VPS29, VPS36, VPS50, VPS54, VRK1, VTA1, WAPL, WASHC4, WASL, WBP4, WDR19, WDR36, WDR4, WDR43, WDR48, WDR53, WDR5B, WDR75, WDR89, WRNIP1, WSB1, WWP1, XPA, XPO1, XPOT, XRCC4, XRCC5, XTBD1, YAE1, YEATS4, YIPF4, YIPF6, YKT6, YME1L1, YPEL5, YRDC, ZBED11, ZBED5, ZBED8L, ZBTB1, ZBTB10, ZBTB11, ZBTB26, ZBTB33, ZBTB35, ZBTB41, ZBTB6, ZC2HC1A, ZC3H11A, ZC3H15, ZC3H6, ZCCHC10, ZCCHC17, ZCCHC7, ZCCHC8, ZCCHC9, ZCRB1, ZDHHC13, ZDHHC21, ZDHHC23, ZDHHC6, ZFAND1, ZFAND6, ZFC3H1, ZFP14, ZFP62, ZFR, ZFYVE19, ZHX1, ZMAT1, ZMAT2, ZMPSTE24, ZMYM1, ZMYM6, ZMYND19, ZNF107, ZNF12, ZNF136, ZNF138, ZNF14, ZNF175, ZNF180, ZNF181, ZNF184, ZNF195, ZNF197, ZNF22, ZNF224, ZNF226, ZNF23, ZNF230, ZNF24, ZNF256, ZNF26, ZNF267, ZNF268, ZNF276, ZNF277, ZNF280D, ZNF302, ZNF32, ZNF322, ZNF350, ZNF354B, ZNF354C, ZNF367, ZNF383, ZNF430, ZNF432, ZNF441, ZNF443, ZNF484, ZNF485, ZNF511, ZNF513, ZNF518A, ZNF519, ZNF525, ZNF527, ZNF558, ZNF559, ZNF576, ZNF585A, ZNF596, ZNF614, ZNF615, ZNF622, ZNF624, ZNF627, ZNF638, ZNF639, ZNF644, ZNF654, ZNF675, ZNF680, ZNF701, ZNF706, ZNF708, ZNF738, ZNF75A, ZNF75D, ZNF761, ZNF765, ZNF766, ZNF780A, ZNF783, ZNF799, ZNF83, ZNF830, ZNF84, ZNF845, ZNF85, ZNF92, ZNG1A, ZNG1B, ZNG1C, ZNG1E, ZNG1F, ZNRF2, ZRANB2, ZSCAN12, ZSCAN16, ZSWIM7, ZUP1, ZZZ3
